Paper: PMC11849351 (part 2 of 2)
Source: Rummagene, which extracts columns of genes from supplementary tables. Genes are given as human symbols even where the study used another organism, and not in the table's order.

Column: 13059_2025_3484_MOESM1_ESM.xlsx-Table_S5-Cluster_3
Genes (1838): GSTK1, TPM1, XCL2, ITPRIPL2, ATG16L2, BZW1, TRMT2A, MRFAP1L1, MRPS18A, SIRT2, RETSAT, CD274, SPATA20, ITGA5, RARA, TARBP2, IPO13, ARPC5L, TREX1, CD244, ZNF484, SSBP4, VPS28, IRAK1, HINT2, HACL2, CTSC, FKBP2, TBCB, NDUFV1, FRMPD3, USP28, BTN2A2, PERP, CPSF1, NRAS, OGFR, CD4, NAXD, DVL3, TOR3A, KIR2DS4, PELO, IFFO1, FAM78A, PANK4, NFE2L1, BST2, CTDSP2, LIME1, MIF, TIMCC, YKT6, KLHL21, SDF4, GLIPR2, RNF126, PGAP6, ASAH1, GMIP, BIN1, VKORC1, IMPDH1, NXT2, BRPF1, CLPTM1L, PSMA6, ELK1, EDC4, MAP1LC3B2, PSMB3, DPM2, RBCK1, ASCL2, SBK1, TSC22D3, RAB11FIP5, SPHK1, PLK1, ZNF664, MSN, SURF4, MTFP1, ASB2, USF2, NSUN5, ARHGAP9, UCP2, PMAIP1, CTSF, NRROS, LRFN3, LMO4, GLRX5, TMED9, LTBP4, DNASE2, TMPPE, EIF2D, PTGER2, MIIP, LYPLA2, ZDHHC21, PHB1, COX5B, AGPAT4, USP5, PRKCD, ORMDL2, AP2M1, COMMD8, MAZ, TNIP2, OSBPL7, GOLGA6L4, BTG3, FBRSL1, RNF31, GFER, TIMM10, ARF1, ROMO1, HSPA13, SLC35A4, SLC25A38, DRAP1, NAGPA, MPDU1, UPRT, ZBTB7A, GPR25, FGL2, PPP4C, EHD1, CORO1A, PSTPIP1, S1PR1, GABARAPL2, SLC67A2, CAMK2N1, WDR18, COMTD1, DENND3, PPIF, RASSF5, ANAPC2, ANXA6, C2CD4D, ZBTB39, THAP3, GUF1, SIRT7, PGBD2, PLAGL2, TIMM21, GALNT3, CCL4L2, CD8A, PRR5, CARNS1, DUSP2, RITA1, APOBR, SPTBN5, NUGGC, RBBP9, S100A11, UBTF, LRRC45, CASP1, SRPRA, CD99, ASL, PGRMC1, CD74, ITPR3, QTGAL, ARHGAP11A, PAQR4, HLA-DPA1, MAP3K11, HECTD3, TMEM214, RABGGTB, TNF, MYL12A, RBM15, MRPL35, MEF2D, CLIC1, IRF5, TMEM43, TGFBI, CHPF2, COL6A2, LAMTOR1, ZNF319, CCDC88B, IDI1, GTF2A2, ARHGAP27, HNRNPF, POLR2J, CETN2, BTN3A3, TTC38, SMIM26, CCR5, ZFYVE21, SIGIRR, SLC1A5, MPG, WRAP73, KMT2D, LAIR1, PLXNA1, DYRK2, TMEM120A, GZMB, RALGDS, PEF1, SNX22, NPRL2, YIPF3, VHL, RIC8A, CFH, PDLIM1, ARF3, TCIRG1, MRPS2, IER5, PDZD4, TTC16, SYVN1, ZFTRAF1, DCLRE1A, TUBB2A, CDKN2D, PLEKHJ1, AASDHPPT, KLRC4-KLRK1, BRK1, KIR2DL3, ADAP1, BSG, ZNF746, MED8, ISCU, ZEB2, CDKN2A, INPP5K, SUV39H1, OSBPL5, PSMB6, HLA-DPB1, OAS1, NUBP2, MRPL36, DDX56, ATP13A2, SH3BP1, KLF11, CLCN7, UBE2NL, CTDSP1, SHKBP1, PDCD1, FLNA, DMAP1, PLEKHO2, FCRL6, GABARAP, KIR3DL2, SRRT, RRP1, CD164, ATOSB, FEM1A, TSC2, SH3BP5L, CD2, PREX1, MRPL28, TYMP, NXT1, SYNM, MYL12B, AKR7A2, TRMT112, FOXO4, PVRIG, CDK2AP2, CYB561A3, GSTM4, TUSC2, NPIPA1, VPS16, TIMM50, GNPTG, BMF, GLYCTK, ADAM15, NOTCH1, SYT11, LAMTOR2, DDX11, H3-5, CDKN2AIP, MED12, PCOLCE, TADA3, GYG1, ERLEC1, ASF1A, MAP1LC3B, TOGARAM2, POP7, CUTA, KATNB1, VCP, ABHD4, LGR6, SLC15A4, BCL2L11, TBKBP1, QSOX1, INPPL1, S100A6, RARG, NDUFS3, GALE, ADA, SEC61G, MED16, AKR1B1, UQCRFS1, ULK3, FYRD1, LTB4R, SHC1, MTCH1, CCL4, TFEB, CD63, GTF3C5, SNX17, ARF5, PSAP, GPR153, TNFRSF18, MRPL21, KLRD1, CERS2, ALOX5AP, ZNF600, GET4, PHKG2, SFXN3, MRPL50, RRN3, ABCA2, FBRS, RHOC, AP5Z1, CACNA2D2, ATP5F1B, CFL2, MUSTN1, OST4, KLRK1, POLR1F, RTEL1, SERPINB8, TLE5, ZNF778, FKBP8, SSRP1, E2F4, MIB2, KIF3A, METRNL, CLUH, SPSB2, EIF4EBP1, CDK5RAP3, CYCS, DELE1, RABGGTA, CXCR4, ZNF692, MRPL18, MRPL2, RNF25, TMEM9B, HSPA5, TPI1, NEURL1B, PSMG1, F2R, TUBG1, BATF, RER1, RECQL, SNAPC2, ATXN7L2, SERF2, HTRA2, MTHFSD, PWP2, SERTAD1, MRPL23, MIDN, HYOU1, CCDC71L, AGTRAP, DAZAP1, IVNS1ABP, SIGLEC10, PNRC2, ALDOA, CD52, ICMT, ANAPC4, DPH3, WDR81, SPCS1, CST7, ZNF683, VPS4A, SLC25A11, MRPL27, MAN1B1, PNKP, BRD2, GNG5, BCR, TRAM2, JTB, IDUA, RBAK, MAPK7, GBP4, ZNF17, S100A10, DDIT4, ILK, SUN2, ADPRH, UBE2Q1, ARFIP2, OSM, SMARCC2, MRPL44, SNAPC4, SNX18, CDK5, ORMDL3, FAM131A, RGP1, ID2, ENY2, VMO1, WDR83OS, SERPINB1, CHERP, MOAP1, HSPE1, MYL6, H2BC21, HLA-DRB5, HLA-F, PGAM4, SLC25A22, MRPL16, NBEAL2, ABCD1, GSTP1, SLC1A4, BLOC1S1, GMFB, UQCRC1, EOMES, TEX261, HNRNPK, SLC10A3, SSR2, FH, RNH1, PTGDR2, TPPP, IFRD2, CRIP1, TGFBR3L, SLFN12, MMP23B, KBTBD8, SRXN1, TMEM106A, D2HGDH, HCST, RAB24, AURKAIP1, KLRF1, PTMA, TWF2, GLUL, MXD3, BAP1, RGS2, ITGB1, EDF1, STARD3NL, ACTN4, ARL8A, SMAD7, CSTF1, EML3, MAP3K8, RNF40, IFT20, HLA-DRB1, PCBP1, S1PR5, DNAJB11, ADAMTS1, IFITM2, GIMAP6, CDCA7, SMC4, UBFD1, CNNM3, PIGY, NDUFS7, BUB3, HLA-B, ULK1, PRF1, CMKLR1, ZBP1, MATK, LBX2, ZNF428, CCL4L1, CD160, VIM, KLHL9, SLX1A, POGK, HGS, SHMT2, CDC42SE1, DHFR, CCDC102A, DENND1C, TUBB, ABCF2, HLA-E, XAB2, RAE1, NHERF1, CD48, COASY, HLA-DQA1, ITM2C, NCBP2AS2, PICK1, RUSC1, NFIL3, AUP1, CREB3, MBD1, PTGDS, MRPS12, CDC25B, ZNF384, NIP7, EIF2B4, GZF1, XBP1, POMP, FDXR, EIF1, NLRC3, SYTL1, DAPK2, MAP1S, COQ9, RRP9, UBXN1, NDRG1, FTSJ3, COMMD5, PIGA, ZSCAN16, ZKSCAN4, PCGF1, CXXC1, CXCR6, FBXO30, PRR14, PRR13, ZDHHC12, METTL22, CRCP, TMEM150A, MPST, SDF2L1, HGH1, DPP7, TMED7, HLA-DQB1, PPP6R1, GPR141, MANBAL, GDE1, GUK1, BAHD1, GRK2, PTPN18, COPS9, ARFRP1, NAPB, TSPAN17, TAOK2, RNF187, MRPL10, TRIM11, LDB1, MCM5, PUSL1, SPOCK2, SPN, PTGDR, EIF4A1, GLTPD2, PRKAB2, KCTD5, LAPTM4A, SPIN4, LMF2, NDUFA11, KLRC4, TAPBPL, CMTM3, SCAND1, FTSJ1, NHP2, CISH, NAA40, NAGK, ALKBH6, FGFRL1, MON1B, TNFSF14, YPEL1, ZSCAN9, N4BP3, VAMP3, BBC3, RIPK3, TMCC3, HOPX, KDM5D, MRPL51, CLU, CHMP1A, APOL6, NUAK1, CKLF, ZNF687, TMEM127, NXPH4, DUSP12, RBM8A, SLC25A5, FLII, PLXNA3, GGA2, ZNF316, TNFRSF1B, EIF4A2, NMUR1, POLR3D, NSG1, STOML2, RAB8A, UBA5, TSEN15, MICAL1, IGFBP3, LLGL1, STXBP2, GPR137, PLAAT4, MRPL55, FAM50A, RBM22, SF3B2, PEX16, SLC75A1, RTL6, TRIM41, NAA10, PCID2, FAS, B3GNT7, CNOT3, TRAPPC1, ATP5MC3, ADCY7, GBP5, AARS2, TMEM205, PSMB10, PPP1R12C, CCDC127, DHCR7, B3GNT2, CDO1, SLC46A2, LRPAP1, YWHAQ, SLC1A7, ITGAM, PLEKHG3, GZMH, ZNF23, CD2BP2, ATP6V1F, CSNK2B, DAZAP2, BPGM, H1-4, HDGF, PYHIN1, HLA-DQA2, PRICKLE3, PTPRE, LILRB1, ABHD17A, CSTB, CHMP2A, ZMYM6, CASZ1, B3GNT4, NAXE, DDX49, CAPNS1, CCT5, ZNF92, GLUD2, IL15, M6PR, AAMP, CSK, TMEM147, AKNA, APH1A, ATP5F1D, PIEZO1, UBA7, VAMP7, CEBPG, LRRC14, TAP1, CYBA, STK16, ZNF619, SLC26A6, PDCD5, TBC1D10C, TUBA1B, DGCR6L, PWWP2B, POLR2E, LRRC57, TYK2, WNT10B, TRMT61A, PARD6G, PRADC1, EMP3, COMMD9, MLST8, PRDX2, SLC6A6, APOBEC3G, HAGHL, TSPOAP1, EGLN2, MAMDC4, MIF4GD, ISL2, MRPL43, TSPAN2, DUSP10, TAGLN2, SLFN11, HAUS3, S1PR4, NFYB, ATG9A, CTAGE6, EID1, RSAD2, GOLGA8O, ITPRIP, APOL1, GOLGA8N, GZMA, PSMC3, RHOG, MEX3C, ACTR5, CNPY3, ARRDC1, ZC3H12A, FMNL1, SLC30A1, SLC39A1, CD320, ZSWIM8, GMPPA, CDC34, DGCR8, SLC2A8, NSFL1C, ATP6V0D1, R3HCC1, TSC22D4, DHCR24, IRF1, CIDEB, ADRM1, ZNF335, TMEM63B, MAT2A, ARHGEF12, EIF4G1, AGPAT1, TRABD, SLC27A3, PLOD1, ZYX, RAD9A, CNPPD1, IMP4, KRTAP16-1, SCRIB, SLC25A3, TSSC4, SBF1, ATRAID, PREB, DDAH2, HPS1, YIF1A, ZBTB6, IPO4, UBE2L6, NCOR2, SLC35C1, ZNF408, TOMM40L, CD3D, NOAZFP, MCOLN2, PSMD10, SHISA5, ATP6V0B, GSC, ADAM8, PPIB, SLC4A2, KLRC3, PRR5L, HCLS1, ARHGEF19, ATP5F1E, ZCCHC18, TMPRSS3, KCNK6, MANEAL, RPUSD3, SLC39A7, GNLY, PNMA1, GAPDH, MED10, APOM, ZNF646, POP4, ZNF672, DUSP8, PLEK, TRIM26, RGS3, ACTG1, TMEM60, PPP1R26, TBC1D10B, POFUT2, B3GAT1, PSENEN, PPM1M, MICAL2, RNF113A, CCDC136, C8G, FBXL6, FKBP11, LTB4R2, KLF10, TNFRSF14, ABHD16A, COX6C, TNFAIP1, CD53, ZNF281, MYO1G, RELA, JUN, CXCR2, SELENOS, ARFGAP1, GAS7, SLC43A3, FHIP2B, UBE2A, AGPAT2, SAMD9L, AAAS, SOX13, SCAMP4, ZDHHC11B, TMEM201, DHX38, ZNF296, CAMTA2, ARHGEF5, NRM, RHOT2, UQCRQ, NEK6, LENG1, MGAT2, RNASEK, AP4M1, CACNB3, SERTAD3, PTTG1, ARAF, CDC50A, PEA15, PARP10, EPAS1, MAD2L2, SLC25A4, POLR2L, TNFSF12, TMEM185A, CYB561D1, LAIR2, MAGED2, JAKMIP1, TBX21, SERPINA1, KIF21B, AIP, CALHM2, SLC12A4, HLA-DQB2, IDH3G, MICB, TAX1BP3, SLC38A10, TINF2, DUSP23, GMPR2, TUBA4A, NDUFB7, NOP9, PTPN6, ADRB2, DDX54, CASTOR1, BLOC1S2, PGAM1, GSTO1, SLC52A2, ARRB2, OTUB1, ZNF865, RAP2A, TMBIM1, MOSPD3, SH2D2A, MRPL46, PFKL, TSPO, RHBDF2, CELSR2, ALG2, ARL4D, FAM219B, PPIL1, ECH1, POLRMT, NDUFB10, DCTN1, ITPRIPL1, UCK1, HHEX, NPIPB5, ACOT4, GPS1, FTL, ZNF224, ZBTB7B, COPS6, MCOLN1, PCBP4, HCFC1, B4GALNT4, APEX2, C1GALT1C1, UBQLN4, SF3A1, UBE2L5, DMAC2, MAN2A2, HLA-G, GBA2, PLCB2, ZDHHC8, ELF4, JOSD2, UBA1, HOXC4, TSPAN32, PSMD3, ADGRG1, KCTD15, NUMBL, HENMT1, APBA3, DDX39B, PYCARD, SPON2, NDUFS6, SLA, ABI3, BCKDK, RNASEH2A, UPP1, KMT2B, IFI27L2, IL32, GADD45GIP1, PTPRCAP, ISG20L2, FBXW5, PRRC2A, PARP12, DUSP5, SSR4, SSNA1, PTCH1, CKS2, RASSF1, PLEKHG6, NMB, SLC33A2, PEDS1, MUS81, SLCO4C1, LCP1, PSMB8, SLC67A1, GPKOW, CHCHD1, DDX23, PRPF31, ITM2A, PLCH2, HSPA8, DNAJC14, ANKZF1, ZAP70, SLAMF6, ACP2, RAB11B, DEDD2, WDR54, PDRG1, BCAP31, NT5C, KIF19, STIMATE-MUSTN1, SNX20, OAZ1, RNF5, METRN, SNRPB, LAG3, CTSW, ZNF202, ABCF3, PDGFRB, SFT2D2, ARMC5, OTULIN, LGALS1, LYN, MLX, ANTKMT, ACD, ZBTB17, MCM2, ZMIZ2, PSMD2, RASSF7, MMGT1, RAB1B, CD37, UNC13D, NDUFB9, FOXJ2, IER2, TMEM106C, ANAPC13, VAMP5, SH2D1A, ATP1A3, SSH1, MLF2, FBXL15, IL12A, ZFAND2A, SLC39A13, FOXP4, EEF1A1, ZKSCAN7, UBB, PYROXD2, SACK1G, ACP1, ACTR1B, CD81, RGS19, LAMTOR5, PRKAR1A, TTYH2, FCHSD1, PJA1, LCN12, USB1, SLC16A3, KIF22, TESK1, GPX7, UBL4A, DMWD, PPP1R37, CCL5, HLA-C, P4HB, KCNAB2, PTBP1, LY6E, SF3B4, NOD2, SIGLEC9, REEP4, CHMP4B, BAG6, LRFN4, ARSD, TYROBP, SLC61A1, PA2G4, MT1E, POMGNT2, GMPPB, GTPBP1, CYTH2, ITGB2, SMAD5, KLHDC3, MRPS11, CD151, TSEN54, CCDC51, ISOC2, IDH2, APEH, TMED1, TMEM53, KRT10, POFUT4, ISOC1, PRSS23, PSMC5, PTK2B, PUF60, PSMD6, ATP6V1B2, GNRH1, PORCN, ACTB, DSEL, GLB1L2, MYLIP, C3AR1, CYP4V2, UBC, PFDN6, RELT, TNFRSF1A, PAFAH2, VARS2, FADS3, TMSB10, CHCHD4, SLX9, CCDC50, TPP1, DOK2, SETD9, CD83, MAN2B2, USP19, ARL2BP, PSMA4, BCL3, BCL9L, CLIC3, RBM42, FKBP1A, CTSD, DGKZ, TBL3, FERMT3, PCYT2, NCKAP1L, SF3B6, HSD17B10, IDH3B, ABCC10, VMA22, ISCA2, SEC61B, ALG3, PPP5C, LSM14B, CYTH4, FBXO10, GABARAPL1, TSEN34, TPGS1, POLDIP3, PCNX3, MOB2, LYSMD2, TNFAIP3, PSME3, MXD4, MAPKAPK3, CSNK1G2, CCR2, LAPTM5, STK25, AHNAK, CX3CR1, COA3, THEM5, RNF6, TP53RK, UNC119, SEPHS2, HMGN4, TRIAP1, HOXB2, NKG7, STING1, FBXO6, AMZ2, ACAP3, RAB6C, VPS18, PDZD11, DDX5, SP2, SYNGR2, SNRPD2, H2AC19, PEPD, TOMM5, RCBTB2, PPP1R3B, CARMIL3, IKBKG, PHB2, TRIM68, SRSF7, ARHGAP4, RNF139, SLC25A29, BORCS8, LDHA, CCNG1, RASSF4, CHPF, RASAL3, ETFB, ACTL10, TRIM3, ESYT1, CYB5R3, ZDHHC3, CSRP1, PLEC, AGAP2, INTS5, HMGN1, SLC2A1, WDR46, CD5, TCF19, ZBTB49, DUSP1, MTERF2, ACAD8, PIK3AP1, TMEM62, ZBED1, RIOK2, LZTR1, IER5L, EME2, CTU2, FOSL2, ENPP4, WIZ, PTMS, GRAMD4, CXCR3, YIPF1, B4GALT7, CDKN1C, ZNF468, PPP1R18, CYC1, B2M, CDKN2B, CD58, SLC7A5, TCAF2, UBE2J1, RNF167, USP21, G6PD, PIGW, LMAN2, SLCO4A1, IDS, BMI1, PDK2, DAPK3, NUDT14, P4HTM, PDLIM2, DYNLT3, CRELD2, CALM3, TLN1, BCL6, CAPN10, ADGRG5, RBMXL1, SHARPIN, SIPA1, FCGR3A, EMC4, ANXA2R, HLA-A, DENND4B, RAB35, HIRIP3, CRAT, PROSER1, NCF4, RHOBTB2, TPBGL, RRBP1, ZFYVE28, ZNF416, INKA2, COMMD3, ZNF142, MAP2K3, MXRA7, GPR108, CEP78, ARAP3, SAMD10, PRELID1, ACTR8, ARHGDIB, PSMB9, ELOVL1, VASH1, CDKN2C, APMAP, SMIM30, CASP3, GPAA1, ENC1, KCTD10, ETV7, CBLL1, WNT1, EXOSC4, PLOD3, TAP2, ARL6IP1, PFN1, DPAGT1, CXCR1, BHLHE40, TMEM50A, AMIGO2, INO80E, PLXND1, PHOSPHO1, ZMAT2, RFX5, NOC2L, PUS3, ARL2, DERL1, PDHB, SCRN2, DTHD1, HSBP1, TMEM208, HPS3, SMIM15, SLA2, PDZRN4, GZMM, ACADVL, TP53I13, SRI, PLEKHN1, SSX2IP, CIAO2B, FUT4, TTC31, LGALS3, DOHH, IL18R1, COG2, DBI, RAVER1, PIGO, MSC, EIF6, ALKBH5, HELZ2, CCDC107, TWF1, CALCOCO1, H2AC18, RCE1, PGAP3, SIKE1, PCBD1, FIBP, TUFM, GFUS, SKIC2, KAT5, MT1F, GRHPR, ANKRD52, OAS2, PTPN7, AMMECR1L, DMPK, ZBTB48, DHRS1, COPS7A, ABHD14B, MSRB1, PLEKHF1, TMEM167B, PSME1, SELENOW, DDX39A, PBDC1, MCRS1, SAP30, RSAD1, GRM2, LLGL2, TIFA, STRN4, VMAC, SLC38A12, ZFAND2B, WEE1, GPR27, FBXO7, FAM32A, STMN1, GSE1, CISD3, CLCF1, TXNIP, FGFBP2, SNX32, KLRB1, CD84, CHST12, GALK1, AKT1, IL18RAP, ABHD13, G0S2, CALR, LSS, MEA1, MGAT1, FADD, RAB29, FUCA2, PDIA6, RASGEF1A, TOR1A, INTS1, IFNLR1, UROD, HLA-DRA, UBXN10, ITPK1, XKR8, PITPNM1, IL2RB, HFE, CST3, CIC, FLOT2, SLC38A5, ICAM3, CD3E, STK11IP, CHTF18, TDRKH, TIMP1, ZNF276, ESRP2, TNFSF9, SLC35B2, TPST2, LPCAT1, DHRS7, SLC41A1, MICA, SH3BP2, ASB6, ITGAL, WDR1, FAM8A1, ATP6AP2, PPP1R11, INSIG1, ZNF780A, RNF26, GCC1, SLC25A1, LAT, CHCHD5, HMG20B, UCKL1, MT2A, RAN, CHST10, ERGIC3, ACSS1, MYD88, GNGT2, GOLGA8S, GRN, RFK, ARHGAP33, RGS14, BRMS1, TRAPPC2L, PRPF38A, DDOST, ZNF622, PHPT1, LMNB2, GNG5B, TPCN2, CTAGE8, ZBTB33, LSP1, CD101, UHMK1, FBXO5, GFI1, ZBTB34, E4F1, ICAM1, RBM38, HYAL2, SPIN2B, FGR, DGKQ, ANXA5, INTS13, FASLG, IL9R, KIAA2013, CYB561D2, ATP5MF, RNF44, PIM1, ITGB7, PSMA7, TMSB4X, HMGB2, URGCP-MRPS24, NUCB1, TOR2A, LRRTM3, HNRNPDL, MAN2B1, RAB37, P2RX5, CCL3, GPR68, CLDND2, VMA12, TMEM218, TSR2, PZP, GOSR2, WHRN, POLR2K, DEF8, ORM2, PROK2, SPNS1, TIMM22, EFHD2, GZMK, GBA1, CAPN15, CYRIA, RGS9, IRF9, ZNF24, LRRC61, ORAI1, PSME2, SPRYD3, PPIAL4G, IFIT2, DPH2, BTBD1, SASH3, PRNP, HOXB4, ABT1, ZNF436, B3GALT4, ANXA1, CD300A, PLRG1, TSPAN31, GDPD5, BPNT2, WDR77, CDC7, RTP4, VILL, CSNK1D, INTS11, KLRG1, GOLT1B, PNPLA6, TUBB4B, LYAR, RNF166, BCS1L, ZNRD2, RNPS1, TMEM160, CDCA4, GOLGA7, IL2RG, MVD, MIEN1, DUSP4, PSMD8, CLEC2B, CANT1, NME8, TBCC, DALRD3, HLA-DMB, PML, TGFB1, DOK1, PSMC4, RHEBL1, SUMO3, PIN1, CIITA, APOBEC3H, POLG, MAP3K6, NAGLU, ATP6AP1, SH3BGRL3, MYO1F, CCDC85B, ZSCAN32, SLAMF7, MIEF2, GPR65, VPS26B, SEC11C, IRGQ, HCN3, ARHGEF1, TMEM107, UBL7, NCR3, PRDX5, FAM53B, PLEKHO1, CACNA2D4, ARHGDIA, OGFRL1, DCTN3, IFIT5, PYCR3, IFNGR1, ZNF598, PPP1CA, THEMIS2, TRIM25, SELPLG, ATP5PB, CD40LG, GK5, UQCR10, BAG5, PANX1, SYNGR3, GPR35, BAG2, CREBZF, SMG8, ADGRG3, RBM3, TRIM21, ATG4D, PDCD2, UBXN6, SLC2A6, IFNG, A2M, GPR75, COMMD4, MRPL4, DAXX, PFDN5, GNB2, ASB1, DYRK1B, PDE1B, ARL4C, H2AZ1, RRAGA, MRPS30, S100A4, PLCG1, RGL2, RNF181, NAA50, SUGP2, BAK1, TXNDC17, TEPSIN, HNRNPUL2, CDKN1A, ZFAND5, BRPF3, EMC7, RPUSD1, TGOLN2, PYURF, CLSTN3, FHOD1, ECHS1, STX11, SAMD9, PATL2, SLC39A3, CELSR3, UBL5, JMJD6, TMEM179B, SRRM2, GHITM, PRKCSH, UQCC2, ATP2A3, ABHD15, RNPEPL1, HES6, ATG2A, NFKBIA, ZNF22, MDH2, RGS1, PPRC1, IL17C, ZFP36, HSP90B1, OASL, RHOU

Column: 13059_2025_3484_MOESM1_ESM.xlsx-Table_S5-Cluster_4
Genes (762): PCYOX1L, OLR1, THEMIS2, ATF5, ZNF502, CDPF1, NEFL, AIF1, CUTA, B3GALT4, ARRB2, SYNGR2, ARL11, HIGD2A, MPEG1, LIPN, DPH3, UBQLNL, GPRASP1, ALKBH2, FEN1, GRINA, TTYH3, LRP1, ZNF304, GP1BB, FAM20C, CD83, C1QA, MRM1, ZNF324B, PIP4P1, ZNF22, MGAT4B, TMEM205, FFAR2, SDC2, ACCS, PRAM1, NDUFA11, CIP2A, YBX3, CKB, CLN5, FUOM, S100A11, LRRC61, CD300E, TRIB1, GSTM3, HMOX1, MYCL, TMEM18, BCKDK, SRC, NCF4, PRELID1, GUK1, SLC35B3, GLUL, VMO1, IFI27, PCYT2, SCO2, CD300C, ZWINT, PUSL1, BTBD1, IL18BP, PLAGL2, CRELD2, NT5E, ZNF202, MFSD2A, NINJ1, TMEM141, AQP9, SIRPB1, CNPY3, NCBP2AS2, CLEC7A, TSPAN4, SCGB3A1, SLC25A5, MED11, CDK20, ALG2, LILRA2, THEM6, DEPDC7, SERPINB1, CD63, EIF4A1, HHEX, CD300LB, PTGS2, GLUD2, SH3YL1, HBEGF, HMG20B, ASGR2, FZD1, SF1, SAT2, CD163, HMGB2, TRMT5, ANKRD34A, GNG5, NOAZFP, EEF2KMT, PLD6, SSRP1, SPSB2, SLC30A1, PLD4, IFI30, TRMT2A, CCR1, GIMAP2, PSAP, TIMP1, MRPL4, NLRP3, NAP1L3, TGIF2, VCAN, VMA22, CHST2, SIRPB2, ZNF175, SIGLEC1, TCEAL4, GAS2L1, TNNI2, CASTOR1, RGCC, DOK3, SECTM1, GSDMD, SLC16A3, H2BC12L, PFDN6, SCARF1, CHST15, MAP3K6, RAB24, GPX4, BEX4, C20orf204, SMPDL3A, BLOC1S1, CRCP, CIMAP1B, IPO4, MTX1, SOX8, SPI1, FCN1, VNN1, TMEM177, PCSK1N, CTSL, HYAL2, NHP2, NFKBIE, TNFSF13, PRXL2B, CORO1B, AP5B1, DDTL, PHB1, SULT1A4, MARVELD1, MS4A7, CD93, MCL1, TMEM132A, NME3, SULT1B1, P2RY2, CSTB, EPHB6, CCL3L3, SIGIRR, SLC2A6, PIM3, SSNA1, CDKN1C, MUC20, RNASE6, SNAI1, MRPL46, RGL4, RHPN1, CIAO2B, DUT, ARMCX5, DBNDD2, EIF1, SLC25A28, EMP1, MRPL18, SLC17A9, GBP2, EIF4A2, PPM1M, DPP7, LIN37, PRG4, MS4A4E, DCXR, NCF2, TAGLN2, GORASP1, MOCS2, DDAH2, CXCL16, GPR183, GPBAR1, TP53I13, NAGK, RNH1, NDUFB11, ASGR1, TRMT6, MARCKS, JDP2, PTGIR, STAB1, CXCL3, ZNF485, OXLD1, SMPD2, DUSP1, TMEM204, RAB34, OAF, SIGLEC5, CAPG, ENGASE, DUS1L, TMT1A, DGCR6, SPSB3, GTF2H4, LRRC25, TRADD, SLC52A2, LILRA5, BCDIN3D, IL1B, ADM, PPP1R15A, TRIAP1, TMEM42, CD14, AMPD2, CAPS, LTBR, LYSET, GABARAPL2, PPIF, RIC8A, LILRB2, EREG, NOP53, MTMR11, FCGR3A, CD79B, ATP5MC1, ZMYND15, GPR162, CDCA7L, GABARAP, CLEC4E, TSPYL4, JCHAIN, FKBP1C, ATP6V0B, DTX4, RRP1, IFITM1, YKT6, RGS2, CXCL8, TOMM40L, RBM14-RBM4, H1-0, SPHK1, DMXL2, RPP25, RANBP6, S100A12, GPX1, SMCO4, MYD88, SLC25A11, TMEM150A, ZDHHC12, TBCC, KCNMB1, RGS19, CHCHD7, HDDC3, ITGAX, BST1, DUS3L, PI16, FCER1G, CTSD, LMO2, KLHDC8B, HK3, NME6, RAB31, SPIN3, LRRN3, CNPPD1, CAVIN2, SURF1, IRAK3, DVL1, GP9, FGL2, RASSF4, TMED1, IGFLR1, MRPL28, LGALS3, PGBD4, SOWAHD, TMEM170B, ALS2CL, CDK5, AREG, SNRNP25, CSTA, BCL2A1, STX11, UBXN1, ZNF385A, ZNF467, HLA-DPA1, RELT, LGALS9, ADAMTSL4, NEK2, TUBB2A, ALOX5, TGFBI, CBFA2T3, CXCL2, LILRA1, S100A6, CIDEB, CCDC51, APOBEC3A, FCER1A, THBD, NUDT16, GSTP1, RETN, HYI, INF2, LFNG, SLC22A4, SIRPA, GAA, OSCAR, LSMEM1, GPR137, KRT10, VENTX, SLC40A1, SLC15A3, MPP1, SLC11A1, TUFM, CARD9, TMEM176A, CST3, GCSAM, BOLA2, LIG4, TSR2, WDR83OS, CD27, EFNB1, FASTK, TRIM47, OLIG1, ANTKMT, MRPL51, ING2, DTX1, ZNF524, TMEM208, TREML4, CCL2, SYK, IDH3G, YPEL5, MRPS34, THNSL1, IRF8, HLX, CTSZ, PTRHD1, TRIM28, TUBA1A, CYC1, SIGLEC10, AP1S1, SVBP, STK16, ZBED11, MPDU1, CD8A, APRT, CRIP2, MLST8, GIMAP5, YDJC, VAMP3, FGR, GPS1, P2RX1, HCAR3, TTC32, PABPC4, KCNN4, IRF7, ARL4A, ORMDL2, DTD2, SPINT1, NFKB2, S1PR3, SDF2L1, LYPD2, LGALS3BP, P2RY13, CD68, CISH, S100A9, NT5C, KLF10, NUDT16L1, FRAT2, LAGE3, MYBPC3, POLR2L, VPS28, TMEM121, ARF5, LILRA3, TPT1, FCGR2A, NEDD8-MDP1, RNF181, PEA15, ID1, PLAUR, S100A8, ANPEP, VEGFA, FOLR3, H2AZ1, CCR8, IL23A, SDR39U1, METTL1, THOC6, OXER1, THBS3, EME2, LST1, INKA2, HRH2, OGFRL1, ATP6AP1, VIM, ICAM4, PRR7, GET4, GPR146, FTL, RRAS, NFIL3, LYZ, TIMM13, SLC25A1, OGFR, BCL6, FPR1, ZNF302, IRF5, MRPL53, DEXI, HSD17B8, PEX10, GALT, CYBB, SIRT7, NCBP2, CD37, EHBP1L1, TNFRSF14, IL1RN, HNRNPA1, GOLGA6L9, TMEM107, TLR4, SIGLEC7, CFD, ATP6V1F, HLA-DQA1, NPM3, NFE2, MRPS12, CD151, SURF2, FOS, PF4, AQP3, HPCAL4, BEX2, SCIMP, MSRB1, CD33, KTI12, ADORA2A, ETFRF1, CEBPD, LYL1, TMEM186, FBXL8, SERPINA1, CFP, NOP16, G0S2, FGD2, CACFD1, COASY, GAPT, DUSP6, ERLIN2, MRPS25, MAD2L1, GALNT4, THAP2, CALHM6, AURKAIP1, RIN1, CCR2, ISCU, LTB, CXXC5, ARFIP2, FAU, RAB20, ARHGEF40, RNASE2, BANF1, CSF2RB, FTH1, LRRK2, STOML2, KCTD12, PCGF1, ZNF200, TOE1, GIMAP1, NAALADL1, CTSA, UAP1L1, ALDOC, HLA-DMB, HLA-DRB1, HSPA1L, TIPE2, TSTD1, ZNF530, RAB39B, KLF4, PTGS1, APOBR, SDR42E1, BST2, BOD1, SIGLEC14, HLA-DQB1, ING1, PSENEN, POLE4, HLA-DRB5, YIF1A, TYROBP, CD1D, PLEKHG4, IFRD2, MAFB, FUT4, PSAT1, ACVR2B, COX7A1, KRT18, NAPRT, CDKN2D, VSIG2, DUSP23, HES1, SLC31A2, KCNE3, REXO4, PGRMC1, TAS2R30, COA3, CD74, SPRY1, MS4A6A, SHMT2, TAGAP, TM7SF2, CEMP1, GZF1, EXOSC4, MAPK7, KCNC3, TPPP3, TMEM60, PNMA3, CD1C, STUB1, ACP5, STOML1, MIMS2, GLTPD2, TRMT61A, CLEC10A, IFITM3, HLA-DQB2, NAA10, MRPS24, MNDA, ZNF792, CHMP2A, PYCARD, POLE3, SLC37A2, IMPDH2, RPP25L, DND1, PSMG1, CCL3, SPIN2B, RCCD1, PDCD2, FBXL15, ICAM3, PLPP6, PDLIM7, CLEC12A, TMEM167B, POLR1F, IER3, PPBP, DUSP3, ARL6IP4, OSM, STXBP2, AGPAT2, MEFV, ROGDI, HCK, CTLA4, FES, ZNF703, BSG, APOA2, RBMXL1, PTX3, UQCRQ, BAG5, TMEM256, PTGER2, TMEM176B, CD86, GDPD3, C1QB, TKFC, TM6SF1, SLC35B2, EMILIN2, ATF4, ZFAND5, ACAP3, CDKN1A, NRROS, TREX1, CHCHD4, RAB32, CSNK2B, RILP, CALM3, ZYX, NLE1, DDX49, NOP10, TLR2, CDA, TMEM147, BEX3, TUBB1, DGAT1, UNC93B1, HCAR2, PSMB10, PHOSPHO2, GNB2, DDX28, NUDT1, HLA-DRA, MRPL24, CSF3R, PPP1R2B, PLXNB2, CTSS, ALDH3B1, GEM, NEU4, EIF3G, SLC25A6, ADAM28, GEMIN8, RDH14, TBC1D3, GRN, LILRB4, PHLDA2, NPC2, MRPS7, TSEN34, KAT2A, CXCL1, TLR8, C1GALT1C1, PRKCD, MAL, CD180, CRIP1, TNFAIP2, HIRIP3, IL11RA, TREM1, TYMP, KLF5, HINT2, ZNF181, RABGGTA, TRAPPC5

Column: 13059_2025_3484_MOESM1_ESM.xlsx-Table_S7-GeneID
Genes (198): XAF1, PIH1D2, UBE2L6, PAFAH1B2, HEYL, ARL4A, VMA21, XBP1, HMGCL, ANK3, SLC44A5, PPP1R12C, NELFA, IMP4, CCR7, LMNA, MYCBPAP, SMPDL3B, SLC26A2, CSF2RA, TTL, SLC7A5, ICA1L, SOX12, GNPDA2, GSTM4, COTL1, ZFYVE1, SPNS2, BORA, SCD, CPM, PIK3C2B, GRID2IP, TRIM5, EPHX1, SLC3A2, ACP5, NEFH, IFIT5, DGKZ, GRAMD1A, TBXAS1, EIF4EBP1, LZTS3, EVI5L, TMEM219, NQO2, ARID3A, SYTL1, GBP2, LAIR2, HDC, ATXN2L, ANKRD55, ENO1, TOE1, GPR35, ATP2B1, SUN1, HACD4, SP140L, C14orf132, PGBD1, JUP, RPA2, NOL9, ZNF563, EBF4, MYOF, ZNF124, ANKRD11, TTLL11, ACAP1, TBC1D14, TRAPPC5, PPDPF, EXOC6, PAN2, FLII, SAMD9L, NIPA2, HYAL3, FLRT1, MESD, CD59, ZDHHC14, C19orf38, IFT70A, SEMA4A, ENDOV, CD244, GEM, TPGS1, FSCN1, TECPR1, GNB5, ZNF562, ETV7, RYR1, HRH1, MICALL2, RORC, NCKAP5L, GUF1, WASHC2A, SH3BP5, TRIM22, PTOV1, PIP5KL1, PLA2G4C, KLRB1, NCALD, TOP1MT, C12orf76, ATG4D, NIPAL3, WDR12, TARBP1, GRPEL1, CEACAM19, ZNF154, RUFY4, AURKB, ST6GALNAC4, SOCS1, QTGAL, GBP5, AP5B1, ATP6V0A1, PITPNM2, CD38, CCNA1, CGN, PLEKHG3, BTBD9, NUCB2, ZDHHC24, IRAG2, NEK11, AGTRAP, FECH, LZTFL1, SAMD4A, SMKR1, SLC22A4, RESF1, RBCK1, NBPF11, MRPL1, TMEM175, KASH5, MVB12A, TRPM1, TRPM4, PDE8A, KIF22, ZC3H3, SLC52A1, PRAM1, GCH1, RNPEP, SLC25A43, SGSH, FOXO3, NARF, MGRN1, BRD3OS, FBXO48, IL1RN, HACD3, KLK14, FBXL5, ZNF17, INO80, AMACR, EPPK1, BLTP3A, GEMIN7, CYP2R1, ACSL6, TMEM134, GSDMD, GRAMD1C, C1QTNF6, CXCR6, MTRR, CRTAM, LTA4H, LRRK1, TMEM33, YJU2B, CLEC2D, CDC42EP2, DGKD, ZIK1, ATP6V0E1, MED25
